Paper: PMC10825656
Gene lists read by software from the paper's tables and supplementary files (Rummagene). Names were converted to human gene symbols, whatever the organism studied; row order is not kept.

Column: mmc1.docx-3-AD_dataset_1
Genes (8): F2 F10 F7 F3 F8 F9 F5 ATP5PF

Column: mmc3.xlsx-AD_DiseaseAnnotation-Unnamed_6
Genes (1180): GMIP UCK1 CUX1 TPM1 PKP2 IPO8 MAP2 FDPS USO1 CACNB1 PTK2B SORT1 APPL2 DNM2 CADM3 CAMK2D TINAGL1 PIP4K2C NDUFS1 YWHAZ CANX FGG KLHL36 STAMBPL1 VCAN PGM1 TP53BP2 SSH3 TUBB3 MRTFB CSDE1 ASTN1 GOLGA3 PDLIM2 DAAM2 MYL9 GALNT9 ERF RCN2 SUFU CD200 IQSEC1 RGS7 SYNM NOL4 KIF13A GNB2 PON2 MARK2 ERBIN PYGM ARFIP1 RPN2 PCDH19 ACLY ATP12A REPS1 EPB41L3 OXR1 TRIM36 LRRFIP1 CACNA1B MXRA7 RANBP1 SPTAN1 ABCC5 SEPTIN6 ATP5MF PKP4 ADCY10 SLK TNXB ESYT1 GTPBP3 KDM2A CPEB3 GPM6A RNGTT LIMA1 FARP2 COMT OPA1 GUCY1A1 SEPTIN4 CHN2 PRKDC STOM NAT10 CLIP2 PICALM HDHD5 SEPTIN5 ATP6V1F ANKRD65 RYR3 TSC1 TNS2 CAMK2G MTMR9 ALDH4A1 CCT6B EIF3J JOSD2 LCMT1 POGZ BROX DNAJC10 WDR41 XTBD1 STAMBP KCNQ4 FAS IDE SHANK1 PPP1R9A ABCA2 ABHD10 PLXNA4 YAP1 SYNPO2 CLIC5 PDE4DIP GSTK1 RASA1 PTPRE PRKN ATCAY MRPS27 SEPTIN10 FHOD3 HECTD2 DPYSL3 PPP1R21 P3H1 ANK2 IFIT1 NEO1 DGKG GTF3C3 ADGRL2 GNB5 HSPH1 MON2 CPNE9 FBXW8 SBF1 ARK2N RBM23 FLNC KHDRBS1 RIMS1 USP10 SLC1A4 SLC17A7 LIMS1 TBC1D22A CDH13 TJP2 CRTC3 TUBA1A MDH2 AKAP12 ATIC MARK3 KIDINS220 PRRT2 NDRG4 ACTN4 MTMR3 UNC13B MTSS1 HSD17B4 TTC3 HP STX2 CARMIL2 FGF13 CADPS SCAF4 RPH3A MYO5A FOXK2 NLRP2 CCNDBP1 ITGAM DNAJB2 PPIP5K2 WAC PLCD1 PCMT1 ATP5F1A MORC1 EBF3 ATP2B3 CARS1 PCDHGB2 MCCC2 MECP2 SCN1A NDUFA5 MYO9B SYNJ1 SNAP91 PTPRF ALDH9A1 NIBAN2 SLC3A2 ACTG2 KIF21B VDAC2 PACS2 GANAB ARHGAP39 USP25 PITRM1 NDUFB8 CYLD STXBP1 MTX1 FBXO9 SORBS3 ACOT7 GIT2 GDAP1 VAPB TCF20 MED24 IGSF11 PDE4B RIOX2 MX1 CCT4 PPT1 WBP2 WASHC2A HK1 DPYSL2 ARHGAP24 NUP155 CD99 TBC1D5 TIAM2 TMOD2 AGTPBP1 SLC12A2 EIF2AK4 CDIP1 CYB5R3 SLC8A1 SHMT1 QARS1 CCT8 C8orf34 CXADR CLPTM1 MACF1 DIS3 CARD8 IST1 MATK RICTOR FUS TBC1D4 GAPDH TBC1D15 SLC1A2 ETFA KTN1 VPS13D PTK2 TAB1 ERAP1 PHYHIPL MBOAT7 AP1S3 FAT3 TMEM25 KIF2A SEPTIN11 BACC1 HYKK AQP1 CTTN COPE GLUD1 CALU ATP2B1 ABR YIF1B CAPG VWA8 STRAP PCCA TBC1D1 SYT7 DNM1 SCOC CDKL5 MTURN HNRNPU ARHGAP5 PAK3 B4GALNT1 AP3B2 C2CD5 SCG3 APBA2 ATP2C1 PIP5K1C TSC2 EPB41 PDE2A KANK3 AGGF1 FLNA TUBGCP5 MAP2K5 KNDC1 LDHA OGDHL FLNB NEDD4L RAP1GAP2 ELP2 PPP1R14A SLC12A5 PLEKHB1 GNPDA2 COQ6 NSD3 HBS1L VRK2 CAMSAP2 PDCD5 COPS2 ACAT1 RAB5C PLCB1 PDXK WDR47 RASGRF1 HSD17B10 APC AHCYL2 HNRNPA3 ACTN1 VPS50 AHCY MCC SPTB SERBP1 TPI1 KPNB1 ANLN BMP2K TIAM1 ATP8A1 AP5Z1 SUGP1 UBXN6 ANKRD24 LZTFL1 GSR VAT1 FDFT1 TBC1D10A STMN1 CAMSAP3 VWA5A STON2 PIP5K1B TRIM33 NRBF2 TUSC3 TIMM17B EPHA5 TRIM28 LINGO1 PTPRT C5orf24 BAG4 CDV3 ATP1A3 AGL SRC HIGD1A ARVCF ATL1 MAG NGLY1 TUBAL3 SIAE STK11 SCRIB CACNB2 EML4 CDH2 ATP5PF DIS3L2 USP37 AKR1B15 FMNL2 RTN4 PTPN11 MYO18A PTPRU MET PACSIN2 OBSCN POLK PREPL PPP3CB MBP ATL2 MACROD2 MAX EPS15L1 ACTN2 BRSK1 ADAP1 DST KCNQ2 RUFY2 FKBP15 MPP1 SYT6 NT5C DGKB GRIA2 CREB1 CBR4 NTNG1 GOLGA4 NRDC LYPLA1 PRRC2C MFN1 EHD2 PHKG1 HACD3 CBR1 WWOX TRIM46 LMNA GPHN CASP7 DLG4 PCDHGA11 ARAP1 DMAC1 CLINT1 CEP162 PTPRG TRIP12 PABPN1 UBE4B SEPTIN9 CAP2 SULT4A1 CRTAC1 NEFM ALDH6A1 ARHGAP27 INPP4A TASOR RAD23A STXBP6 MAP4K4 ADAM15 ABCA8 ARHGEF12 ATP6V0A1 ATP9B STXBP5 HNRNPA2B1 BRWD1 AP2A1 MAST4 ARID1A DPP10 TKT ADD1 SYT14 GRIA1 AP2A2 MADD DYNC1I1 LILRB1 NSUN2 PEX1 SERPINA1 COA4 SERPINA3 RUFY3 EFR3B EIF2AK2 SLC25A27 RHOF SAP30BP DDX24 SCRN1 TXNDC5 ARHGEF7 MMS19 DPP6 NID1 ANKRD12 PVR MAPK1 MUSK DLD EFHD1 ENO3 LDHD PCCB SLC25A3 ITCH KIAA0513 COPS4 MAOA BICD2 FGA ADAM22 UBA2 RAB2A DDAH1 PDIA6 MPDZ SNX13 RYR1 HACE1 RMDN1 ASPH RHOT1 PLOD2 KIAA1549 ACY1 RNF130 ATP6V1H USP47 LARP4 IQSEC2 PFKFB2 ARHGAP23 PLCB3 ITIH4 LIMCH1 CAMK2B ELAVL2 SYN2 SORBS2 KRT13 SLC35F1 CLIP1 CAMKK2 SEC14L2 STIP1 NEBL SOS2 SYT5 MAD2L1BP PLEC CERS1 PFKM ABHD17A PPFIA1 CLTC OPALIN TUBA4A LIAS PRKCB HAX1 TFG FAM184A SUGP2 CFAP36 CACNA2D1 TNPO1 DCP2 CTBP1 AHCTF1 SCN11A TRAK1 TNRC6B NIF3L1 SEC13 JAM3 CDC42EP4 DNAJC6 CDK5RAP1 DBI TMEM94 EFL1 AMPH GPI TOM1L2 KIF5C SPTBN2 JPT1 PRKCSH EIF2S3B NDUFB10 SIRPA CNOT7 GRIA3 MYBL1 LASP1 CALCOCO1 TBC1D13 SGSM2 AKAP9 CYFIP2 PCDH8 HSP90AA1 GAP43 CAMK1D ICA1L TMC6 PPFIA4 SEPTIN7 ADD3 PSMA8 KLC2 DTNA NDEL1 EPB41L2 PLXNB1 C2CD2 SIRT2 KIAA1191 PCLO PYM1 BCAR1 MATR3 MLC1 KAT6B SEC31A STX5 ILF3 DEF8 HNRNPR RAB11FIP3 ASNS HSPA8 RGS10 EXOSC10 PSMD2 STX1A VAMP1 SYTL5 PCDHA5 STAT3 ITSN1 ALDH1L1 PLCH2 CCDC51 PLP1 RB1CC1 ETFB TUB OAT KIF1A USH2A CACNA1A AIFM3 SLC4A4 ARMC10 MYH14 CRELD1 LDAH VDAC3 STRN NDUFS7 ATP6V1A DNM3 GFAP LTF PPP2R5D SEZ6L2 CAMK2A PTPRN2 PDK2 PBRM1 SCAMP5 PDE1A SBNO2 RIC8B SVIL GAS7 EPB41L1 VPS13C NRXN3 JAKMIP1 USP14 LTN1 CEP78 SNAP25 ASPM MTO1 DBN1 VPS8 CAMKV WARS1 FAM131B AHNAK FBXO4 CEP170B IMMT DNAJB6 IGSF9B TBR1 ARHGAP26 RAF1 NECAB2 MIER1 EML2 STK24 COL18A1 ADGRL3 NEB ELOB CD19 CC2D1A ACADSB QTMAN SYNGAP1 ELP3 FBLN7 VCL SPTBN1 DIXDC1 RBM25 CCDC92 MPRIP ATG16L1 SLC13A3 GYG1 SV2A NELFCD TIMM50 CRMP1 PSMD13 PSMD9 SDHA CEP63 MYLK NUP107 PPFIA2 MOB4 PLCG1 FBXO3 AP1M1 CHL1 ITM2A ALDH16A1 AIMP2 L1CAM TSLIG3C PCDHA11 CTNNA2 CLPB PRRC2B COPG2 AAK1 FN1 DSCAML1 G6PD SYNJ2 RTKN MGLL NSMAF CD109 PBX3 PKM CBFB DYNC2H1 CACYBP PBX1 CLIC6 RPGRIP1L DLG2 ATXN10 PITPNM2 CTNNA1 LCLAT1 ILRUN ENAH IDH2 FABP7 DDX21 BCAN USP5 COL6A2 RAPH1 HAGH ALDH2 ATP13A1 PLEKHO2 AGTRAP CUL4B LYST PDP1 SEPTIN8 RABEP1 RAB37 DBNL RAB11FIP1 INPPL1 SEC14L1 TUBA3C DEPTOR LONP1 HNRNPD ADPRHL1 GAK CDK16 MLH1 SNAP23 RALGAPB NRAP CKAP5 PAK1 SLC27A4 EHBP1 EPB41L5 ABL1 IFT140 MGRN1 SORBS1 DUOX1 PITPNM1 JAM2 RAB15 SIRT5 CADM1 CNP PPP6R2 NCOR1 TGFB1I1 TAGLN2 VAPA AIFM1 MYH11 DFFA MAGI1 APTX SPARCL1 SLC2A6 GPX1 ARHGAP45 SRGAP3 FUBP1 TET2 PCYT1B CRB2 NCS1 SQSTM1 MAEA SNCA PLD2 DAPK1 IFI16 GMPPB SYNCRIP TNPO2 SARS2 OPCML STX1B CCNYL1 MAPK3 ZDHHC5 RPTOR GPRC5B ATP6V1G2 PCDH9 ARHGEF2 RIPOR1 NAP1L1 TBC1D24 FAM193A ELMO3 RIC8A RPS6KA2 ARHGDIA MAP3K3 ARNT2 BCL2L13 SIKE1 RFC1 STAU1 AGAP1 RBFOX3 SCG5 MAPK8 KCNH1 PTPRZ1 PIK3R1 CAP1 MIA2 BPNT1 GDI2 OSBPL1A TESC GIT1 MAP4 MYL6 CYRIB ITGA7 EVI5L CSMD2 TPRG1L CORO6 RRBP1 RIMS2 VPS13A MAPT TRMT6 CADM2 RAB18 SLC1A3 ANKS1B COL6A3 EXOC1 MAVS USP8 BIN1 PPP3CA NUMA1 PCDH1 GLB1L IL6ST ELOVL5 ANKFY1 NFU1 PARVB DECR1 ENTPD6 BUB3 LYSMD1 MAGI2 CNDP2 RDX COL12A1 IKBIP DMXL2 SPECC1L SLC4A10 EVC2 BAIAP2 ARPC5 PHACTR3 ENO2 GALC SH3BP2 YTHDF2 CLASP2 BAG6 WDR44 SYN1 SPTBN4 SNPH DIP2A PDLIM5 CMIP AP1B1 ARL6IP1 GNAL DYNC1I2 ADGRL1 SIK3 CPNE6 PCDHA1 EIF4G1 PLIN3 EARS2 GRM3 PPFIBP1 ADGRB2 BLTP3B GBA2 NDRG1 MBLAC2 CCT7 MINDY2 VAV2 ASMTL PTPDC1 ITPKB GNAI2 CRYZ ALDOA MAD1L1 CNTN1 NME1 OBSL1 TRAP1 SSBP4 SPATA20 ABLIM1 NCAM1 KCNMA1 ASL SUCLG2 PBXIP1 EIF4G3 AKAP17A MSRA CBARP GNAI1 DMTN PIN4 WDR1 SCRN3 NPM1 OGA PCSK1 TNK2 CPZ STX16 BRSK2 NDUFV3 PALM SGIP1 NSFL1C UNC5D USP9X FECH SLC8A3 NEGR1 PDK1 ABLIM2 CTNND1 GMPPA KIF21A CSNK1G3 ANXA2 EXOC7 CAMSAP1 BCR PPWD1 GATM ARFGAP1 DICER1 TJP1 ROBO1 CD99L2 MAP6 RAPGEF3 EIF2B4 BSG MARK1 WDR17 TUBA8 TADA3 TOP2B C2CD2L DCTN2 HNRNPA1 ASPSCR1 RPAP3 SCIN PIGU DMAC2 DCTN1 ARHGAP32 RUNDC3A UAP1 RSAD1 DOCK10 HNRNPL BTBD7 NUDT4 CNNM3 TSFM TRIM2 FKBP8 SCFD1 KARS1 PGK1 PTMA ABHD16A TNIK CCDC88A NAP1L4 TBC1D2 BCAS3 SYNPO DNM1L DLGAP4 GRIN2A OLFM1 CALD1 ATAT1 DGKZ NTRK3 NCOA7 PEX5L SAXO6 ATAD3A CLTCL1 GCFC2 NAPB PPP1R12A ZC3HC1 BTN3A3 PSIP1 NFASC RAP1GDS1 CCT3 RAB5A SIRPG ALG9 NHSL3 ARHGEF11 DCN MRO CPPED1 NRXN1 ZBTB21 STX6 CCM2 PC DCLK1 NDRG2 NOLC1 EEIG2 UBAP2L RFFL LNPK CABIN1 KCNC2 DHRS4 CDH18 ACOX1 ECSIT KIAA1217 SART3 NR2C2AP MAN2B1 MDH1 KRAS ALDH5A1 LUC7L AKAP8L PYCR1 STRN3 PPFIA3 SCAI ALDH7A1 CLSTN1 CYBRD1 SPEF2 PRKACA TP53BP1 MDGA1 GRIPAP1 HRAS ACADM HNRNPK ATXN3 AGAP2 BCKDK KYAT3 OGDH ADGRA2 AK3 ZHX3 CRIP2 NOMO2 UXT ANK3 LMO7 RBFOX2 WDR7 MAP3K4 SYNE2 SEC24B GNAO1 ARL6 GRAMD1B

Column: mmc3.xlsx-AD_DiseaseAnnotation-Unnamed_14
Genes (1170): CRMP1 PVR PACSIN2 MOB4 PPP1R12A MACF1 CADM3 SBF1 SYNGAP1 ACADSB MED24 SYNJ2 PPP3CA EIF4G1 ATP13A1 GANAB PRKACA VPS50 TMEM25 GLB1L SBNO2 BCAS3 HAX1 SGSM2 AKAP9 MUSK TBC1D10A LMO7 ACTN1 LDHA UAP1 OPA1 GPM6A CTBP1 AMPH STK24 QARS1 STAT3 INPP4A COL6A3 MGLL PIGU IFI16 PRRT2 CACNA2D1 SEPTIN8 CCDC88A COA4 ANKRD12 LTN1 CDC42EP4 AKAP17A MSRA IPO8 CACNA1A BLTP3B PHYHIPL OBSCN GIT1 CARS1 NUP107 COPE ELMO3 ELP3 TP53BP1 HNRNPU SEPTIN7 NPM1 MARK2 AKAP8L VAV2 PIP5K1C AGTRAP BTN3A3 CAMK2B UBA2 VAT1 ATP6V0A1 AP2A2 NDUFB10 RIMS1 SPTBN4 ARNT2 CACYBP STAU1 TAGLN2 PRKN CRYZ LYSMD1 RUNDC3A EPB41 LARP4 DNM1L ARHGAP45 USP25 GNAI2 SLC4A4 PCDHGA11 WAC CEP63 CCT3 PCDHA11 FAM184A SPARCL1 CMIP CLIP1 SYN2 WASHC2A NDUFS7 VPS13D KIAA1217 PKP4 C2CD5 UNC13B HNRNPD ASTN1 SYNM BCR SART3 NEO1 OBSL1 ATP5MF RANBP1 SEC31A HSPA8 CACNA1B TUBGCP5 USP47 CBFB EIF2AK2 PDLIM5 DEPTOR WBP2 TNXB FAS POGZ KCNQ4 PLIN3 AGGF1 MAPK8 RYR1 NME1 ZDHHC5 EFL1 RB1CC1 ZHX3 CLTC CCNYL1 ACY1 ARMC10 MAX NCS1 SARS2 NUDT4 RCN2 MARK3 SCG3 ALDH5A1 PTPRF CADM1 AAK1 SOS2 SCAI CDKL5 OGDH ARL6IP1 TSFM MAVS DLG4 CRTAC1 MYL6 NTRK3 PHACTR3 PDE4B PTK2 SPTB LYST MAPK1 USP37 AP3B2 EEIG2 NEB RICTOR GRIPAP1 PTPDC1 PLXNB1 PAK1 SRC RIMS2 DCN LIMA1 ADAM15 ELOVL5 MATR3 SULT4A1 LTF STOM RFFL NRXN3 FBXW8 DMTN SNAP91 GBA2 GNAL NDRG1 COL6A2 TAB1 TADA3 FBXO3 MET ATP1A3 G6PD ACAT1 MPRIP DLGAP4 AGAP2 PBX1 APBA2 ELP2 SIRT5 PITPNM1 GRM3 STX2 MAP4 SGIP1 TUBA8 RDX PPP2R5D RGS7 HRAS IST1 P3H1 ITGA7 PLD2 STK11 TBC1D2 ARHGEF11 EHBP1 TIAM2 MBOAT7 ATP9B TRAK1 ABR GRAMD1B SEPTIN11 ERF GPI VAMP1 CYBRD1 KIAA1191 MYO5A BRSK1 BICD2 CNNM3 DMAC1 RAP1GDS1 PFKM RAB11FIP1 KCNH1 SCRIB NRAP SNAP23 ATP2B3 MDH2 KIAA1549 BAG6 DLG2 FLNC SEPTIN4 ICA1L TUBA1A CLINT1 SIRT2 SVIL BCAR1 DMXL2 SLC17A7 GDAP1 VPS13C CD99L2 MRPS27 ATP8A1 NELFCD CTNND1 SV2A STIP1 ANK2 MCC ITCH STX6 EIF2B4 SCG5 CCNDBP1 SYTL5 GPRC5B FBXO9 TNPO2 CRTC3 TSC2 MINDY2 PHKG1 DPYSL3 SCIN ACLY ARID1A ADPRHL1 RPS6KA2 IL6ST NR2C2AP MTX1 CPZ CBR1 CCT4 GNB2 GCFC2 CYLD PSMD2 EPB41L1 CAMK2G DNM1 SPEF2 KTN1 FUBP1 ITM2A JAM3 TRAP1 GAS7 CABIN1 CDK16 SCAF4 MAP6 RPN2 ACTG2 PDIA6 PTPRE SEC13 ERBIN UCK1 LIMS1 PCYT1B MYH14 IFT140 SAXO6 SEPTIN9 MPP1 SYNE2 PDCD5 CARD8 ACTN2 PTPRT EBF3 PLP1 MECP2 MADD TKT TBC1D1 SIKE1 FDPS ARHGAP39 AP5Z1 HSP90AA1 CNP KIF13A LASP1 TTC3 EXOSC10 DFFA MAOA RBM23 RPTOR PPP3CB FBLN7 ARHGEF7 SERPINA1 ADGRL1 NRDC TPM1 SHMT1 PPP1R21 PDE1A CLSTN1 CEP162 ELAVL2 ATIC CEP170B NAP1L1 DHRS4 EPB41L5 AP1B1 NTNG1 CYFIP2 ATL1 SLC27A4 DCTN2 SCFD1 SCRN3 EML2 ILF3 CLIC6 KLHL36 ZC3HC1 SAP30BP ALDH4A1 PYCR1 PCDHGB2 EARS2 DYNC2H1 GSR ABCA8 AGL SNAP25 EIF4G3 MYL9 DYNC1I2 ARHGAP32 PCLO SLC12A2 PPFIBP1 DNM2 STXBP5 JOSD2 STX5 WARS1 VRK2 PCDH19 RPGRIP1L BPNT1 TNIK CC2D1A PTMA TPI1 AIFM1 CAMSAP2 FAT3 NHSL3 MFN1 PCSK1 ARAP1 BIN1 CSNK1G3 NGLY1 MBP ATG16L1 EFHD1 DPYSL2 EIF2S3B GATM PABPN1 APTX BMP2K VDAC3 NOL4 VPS8 PFKFB2 OGA TBC1D13 PCCA PLXNA4 ATP6V1A NCOA7 DMAC2 PBRM1 BROX PPFIA3 OLFM1 PPT1 DCP2 COPG2 AIFM3 PALM SLC25A3 PSMA8 JPT1 SPTBN2 ANKRD24 PCMT1 SERBP1 PLEC SQSTM1 EHD2 NDEL1 PGM1 USP10 MGRN1 WDR47 CCT8 ATP12A IQSEC1 RALGAPB TCF20 CYB5R3 MX1 PACS2 TBC1D4 SCAMP5 PCDH9 SYNCRIP PYM1 PON2 SORBS1 DAPK1 CBR4 PSMD13 MAP3K3 TOP2B PLCB3 FGA HNRNPL INPPL1 DCLK1 TNPO1 SYT5 RAB15 BAIAP2 ESYT1 RAPGEF3 VCL AP1M1 PGK1 CDV3 ENTPD6 ALG9 CAMKV GNPDA2 RAB5A MRO PEX5L KCNMA1 DNAJB6 HAGH C2CD2L SLC1A4 PSIP1 KPNB1 ARVCF MYO9B NEBL BCKDK GMPPA RAD23A NCAM1 NLRP2 PCDH8 KIF5C PTPRU AHCTF1 HACE1 MMS19 HNRNPR GFAP MDH1 RAB18 LZTFL1 CADM2 TJP2 DECR1 KARS1 SUFU CDH2 ARFGAP1 CTTN CDH18 PCDH1 PIP4K2C MAG OGDHL GOLGA4 KCNQ2 IKBIP KANK3 SIAE IGSF9B GAP43 OSBPL1A VDAC2 FGG SYN1 MRTFB PPWD1 SLC8A3 POLK MAN2B1 GNAO1 RNGTT NDUFS1 ARHGAP5 ALDH9A1 GNAI1 MBLAC2 AKR1B15 PKP2 SLC1A2 C5orf24 SLC3A2 PREPL STRN ATL2 BSG DICER1 GDI2 TBC1D15 MAP2 LYPLA1 CRELD1 CKAP5 SSBP4 RAB2A SUGP2 VWA8 NIF3L1 DNAJC10 HIGD1A CALU SCOC EPB41L2 RABEP1 CDK5RAP1 USP14 PDK2 ELOB GRIA3 PTPN11 ATP6V1F SPTBN1 RBFOX3 OAT TRIM46 AK3 ARL6 IGSF11 TASOR HNRNPA2B1 TGFB1I1 SLC35F1 ATP5PF FECH RTN4 PPP1R14A COQ6 ANK3 SIRPG FUS B4GALNT1 SIRPA SUCLG2 MAGI1 ATXN10 SYT7 CHL1 CAP2 DOCK10 MTO1 WDR44 TESC COPS2 SORBS3 COL18A1 UNC5D PDE2A CLASP2 PLCH2 ETFA MAD2L1BP SPATA20 WDR7 EPS15L1 RAB5C GTPBP3 PSMD9 KYAT3 SEPTIN10 NSFL1C BACC1 CACNB1 DGKZ RSAD1 LIMCH1 TUBA3C PIN4 BRSK2 TBC1D22A PPP6R2 SIK3 GAPDH RHOF MIER1 ABHD17A KIF2A ENAH MCCC2 TRMT6 SNX13 MACROD2 TBC1D24 HSD17B4 PPP1R9A DDX21 HACD3 ATAD3A ANLN WDR41 MORC1 PLEKHB1 MTURN AP1S3 ABHD16A BRWD1 DEF8 CPPED1 NDRG2 HSPH1 NCOR1 JAM2 ALDH16A1 LONP1 SYNJ1 TJP1 ATP5F1A HNRNPK IMMT STRN3 RPH3A CLIP2 TMC6 CERS1 DDAH1 CNOT7 SLC4A10 SCN11A KHDRBS1 DGKB SNCA TMOD2 MAP4K4 CUX1 ACOT7 ETFB DIP2A ABL1 ILRUN NDUFA5 GMPPB DIS3 DCTN1 FABP7 RFC1 NFU1 NRXN1 MATK ASPSCR1 SRGAP3 ACTN4 PRKCB BCL2L13 CCDC51 ARHGAP27 PPFIA2 AQP1 PCDHA1 SUGP1 DTNA GSTK1 ANKRD65 COL12A1 MAST4 ADGRL2 JAKMIP1 DUOX1 ARHGEF2 SSH3 RRBP1 L1CAM NSMAF GMIP EFR3B WDR17 TSC1 ADGRL3 HNRNPA1 EPHA5 MAD1L1 ARFIP1 SLC25A27 CDIP1 MAGI2 TMEM94 AP2A1 STRAP ASL DBNL ANXA2 FARP2 PRRC2B MXRA7 ASMTL TUBAL3 TNRC6B PTPRG ITGAM MTMR3 CAMK1D PLCD1 CACNB2 REPS1 GOLGA3 TOM1L2 COPS4 APPL2 ASNS VPS13A PLEKHO2 DIXDC1 TIMM17B ATP6V1G2 FN1 PKM UBAP2L ADAM22 TRIM36 TRIM28 MTMR9 USP8 LMNA EVC2 GNB5 RBM25 KIAA0513 CPNE9 MAPK3 DIS3L2 YWHAZ ASPM UBXN6 CLTCL1 BUB3 DBI CNDP2 STAMBPL1 HECTD2 PAK3 C2CD2 SEZ6L2 HDHD5 DNAJB2 USO1 SYNPO GAK TUB PPFIA1 RIPOR1 SCRN1 SEPTIN5 SYT6 PDLIM2 CTNNA1 AKAP12 HNRNPA3 NECAB2 TIAM1 FKBP8 ARK2N WWOX CDH13 USP5 ATCAY DNAJC6 SORBS2 RAF1 SERPINA3 RYR3 AHCYL2 RAB11FIP3 KIDINS220 SLC13A3 NDUFV3 IDE GYG1 RAP1GAP2 ARPC5 PTPRN2 ATP2B1 CAPG CANX RPAP3 CD200 TNS2 HSD17B10 RASGRF1 CCDC92 SYT14 PITPNM2 PPIP5K2 NRBF2 ERAP1 ITPKB TUBA4A BCAN TXNDC5 VAPA DYNC1I1 SNPH PBXIP1 SPTAN1 FHOD3 AHNAK IFIT1 ADAP1 PC EIF3J PITRM1 NIBAN2 PLOD2 AHCY EIF2AK4 NOLC1 VWA5A ARHGAP26 TINAGL1 RAB37 ADD3 FOXK2 GALC KCNC2 NUMA1 CASP7 STON2 KRT13 RMDN1 KIF21B CARMIL2 TPRG1L PEX1 ADGRB2 DST CRIP2 ANKFY1 SYNPO2 NEFM AGAP1 ABCC5 USP9X LIAS TSLIG3C GPHN MARK1 ADGRA2 STXBP1 ABLIM1 CALCOCO1 KAT6B SEC24B MYO18A RIC8B CD19 ADCY10 RGS10 KNDC1 STX16 TNK2 QTMAN SEPTIN6 PLCB1 RASA1 CTNNA2 ECSIT CYRIB ASPH RAPH1 STAMBP PPFIA4 FAM131B CREB1 LCLAT1 LINGO1 CAMK2D PIK3R1 DPP10 EXOC7 EML4 ATAT1 CLPTM1 MIA2 GRIN2A CADPS TFG LDAH GRIA2 ITSN1 DNM3 OPALIN CXADR PYGM CNTN1 HK1 SHANK1 ATP6V1H GPX1 YTHDF2 CSMD2 NSUN2 FDFT1 HBS1L AIMP2 PDXK PARVB HP TRIM33 YAP1 MAEA CAMSAP1 TBC1D5 COMT NAP1L4 NUP155 MTSS1 HYKK SEC14L2 NAT10 MAP3K4 SLC2A6 SLC1A3 DAAM2 SDHA ROBO1 ACADM GRIA1 USH2A BAG4 FLNB ABLIM2 XTBD1 CSDE1 CAMKK2 MPDZ CD99 ITIH4 PBX3 NDUFB8 YIF1B CBARP CRB2 ABHD10 STX1A ANKS1B CALD1 SLC8A1 IQSEC2 NSD3 SH3BP2 DBN1 PDE4DIP ALDH6A1 PIP5K1B LDHD ATXN3 MYLK RUFY3 EXOC1 ZBTB21 MYH11 RUFY2 PDK1 CPEB3 RNF130 FLNA WDR1 PDP1 ENO2 DDX24 RIC8A NFASC STX1B SPECC1L KIF21A PRKDC GIT2 C8orf34 FMNL2 TET2 EVI5L CD109 RBFOX2 UXT RHOT1 GLUD1 FKBP15 MAP2K5 ALDH1L1 ADD1 TBR1 VAPB ARHGAP24 ARHGDIA ALDOA UBE4B GUCY1A1 MYBL1 DPP6 GTF3C3 FBXO4 TIMM50 ABCA2 DGKG GALNT9 NAPB MLH1 KRAS RTKN TRIP12 VCAN CCT6B KLC2 NT5C DSCAML1 TUBB3 ALDH2 PRRC2C FAM193A LCMT1 NEGR1 CUL4B BTBD7 SLK CAMK2A PLCG1 SEC14L1 CAP1 MAPT STMN1 PCDHA5 LUC7L LRRFIP1 PCCB NID1 LNPK SCN1A CAMSAP3 TUSC3 CORO6 CLIC5 CCT7 EPB41L3 PTK2B KIF1A SLC12A5 CCM2 CFAP36 PICALM STXBP6 OXR1 ENO3 CPNE6 PTPRZ1 IDH2 AGTPBP1 NEDD4L KDM2A MDGA1 OPCML CEP78 ATP2C1 PRKCSH ARHGEF12 TP53BP2 RIOX2 NDRG4 SORT1 FGF13 TRIM2 MON2

Column: mmc4.xlsx-HEK_DiseaseAnnotation-Unnamed_6
Genes (946): EMSY ADSL ZYX EPB41 TXNRD1 NOP14 NUP50 C11orf68 MAN2C1 TCOF1 USP7 NFIA WDR1 CAPG TRIM4 CLIP2 MAVS YWHAE UGDH CD99L2 OTUD4 RUFY1 OPA1 EIF3L AP1AR SPTBN2 STAG2 TSC1 RUFY2 SNX2 BPNT1 PAPOLA GLG1 BRD7 CLTCL1 GIGYF2 ECSIT ACTG2 AKAP8L AMOT GMPS DBI IPO5 PFDN5 PAF1 UBE2G2 NGLY1 MPST SCFD2 BCAR3 MED24 COQ8A ACBD5 ZNF276 ANKHD1 FANCA MTMR2 SLC25A19 CCT5 SCAF11 SORBS3 ANXA6 SGO1 USP6NL DPYSL2 CLPTM1 POM121C STRIP2 ELOC CCT4 IQCC DST ARHGAP27 SCRN2 NUP214 NUMA1 TP53BP1 LONRF2 DHRS4 SUMO3 NPM1 ARHGAP5 CCT6A KIZ MYL6 MADD RPA2 ALB TNIK RDX MRTFB CIZ1 RPTOR PLIN3 GCFC2 PTMA TNIP1 PRKAR2A TLK1 SGSM2 ATP6V1F SPECC1L PCBP2 BCOR PHYH MARK3 NUSAP1 KLHL32 BAG6 PLXNA4 U2AF1L4 DDX4 FUS TAOK2 ATP5F1A ZFHX4 ATP13A1 EHMT1 TRMT1 TOP2B TBC1D5 PYCR3 MTUS1 FLNA TRIM28 TP53 VAPA TUBB3 HSPH1 CDK5 PLEKHG5 SLIT2 TPD52 CKAP5 SNRNP70 GINS3 OSBPL1A ZBTB7B ADD3 ASMTL MBNL2 GGCX LSS SPTBN1 AAK1 PSMD12 RNF7 ZNF711 EIF2A BAZ1A TBL1X SPTAN1 IMMT GART GRN KTN1 HSDL2 ARFGAP1 DDAH1 NUP210L UBA6 GBA2 CNDP2 ACOT7 STK3 GOLGA3 ERC1 MSH2 ATP6V0A1 CASP7 DCTN1 FCHO2 ATP2C1 RSF1 SORBS1 APC TMF1 SLC25A10 MRPL39 CREM TSC2 SSU72 YBX3 HDHD5 CLASP2 SIN3B SEPTIN9 RIOK2 VDAC3 FHOD3 ANKRD44 RAF1 PXN HSPA8 EPHX2 SERBP1 SLC3A2 CCT3 RAPGEF6 MAP7D1 TRMT11 PPFIBP1 NCOR1 PDCD2 CNOT9 NAT10 RPL13 CFAP36 CUX1 PARP2 KIAA2013 RIPOR1 DECR1 ENAH PPFIA3 PSMA7 DAXX ZGPAT PES1 RNMT CKAP2 PRRC2B EXO1 TJP2 THRB EIF3K RBBP6 SF1 CCT8 DACH1 PCK2 NFYA PKN1 MED30 PSAT1 LRRFIP1 BROX DOCK7 PSAP TTC17 PBRM1 RPS6KA6 EVI5 BCL11A FAM193A HNRNPA2B1 SEPTIN7 TXNDC5 PSMD2 DBNL WARS1 HNRNPA1 STRN3 PPP4R3A PSMA5 SMARCAD1 PLOD2 ZNF587 EPS15 DCTN4 MUTYH ME2 CPEB2 RB1CC1 STMN1 LCLAT1 PRPF4 HNRNPM EML4 COBLL1 PCCB NID1 DTNA ZBTB10 HSD17B10 IQGAP2 PDXDC1 PRKCSH CYB5A SIMC1 NSFL1C ERGIC1 KDM2B TBC1D4 CAMSAP3 DIDO1 VAT1 MKI67 ANXA2 MDH2 DHPS SCAF4 VDAC2 YTHDF2 PDXK SCAMP3 RBPMS UACA ETFA PIP4K2C HNRNPA3 HYCC1 ANKFY1 STAT3 SENP6 NUP155 CREBBP NEB TUBA8 ARAP1 RPN2 DNAJB1 ATP5MJ LIG1 ARID3B GLE1 IRAK1 PEX10 PAAF1 CEP63 CNST GGA1 UTP15 WRNIP1 HNRNPR PTGES3 TUBA1A TNFRSF10B CHCHD5 RASSF1 GATD3 EARS2 SEC31A LMNA TUBA4A CLTC RBM26 ZNHIT6 TUBGCP2 MLLT10 NIPBL CACNA2D2 CBR4 SNRPD3 NUP153 BAIAP2 LDHD IRAK4 ECHDC1 SOX6 SLC12A2 IRF2BP2 SCAF8 DMAC1 EWSR1 ANGPTL4 ABI1 DSP SMN2 ALDH18A1 CEP131 RBP1 TEX10 DIABLO MCM7 GOLGA4 FAM76B GTPBP3 DAZAP1 ARPC5 CDKN2A H2BC18 TXNDC11 ATG7 NFATC4 WWC1 ATP5MF KIF2A CEP170 PAX3 FHL1 MROH1 INTS7 ACLY SCRIB GOPC APLP2 DYNC1I2 NDUFB1 ACAA1 EEF1D HDAC2 DVL3 MDGA2 BCL7B KIF22 HSP90AA1 SLC27A2 SLC4A7 HSDL1 PTPN11 DSC3 KIF18B ARMC6 MCCC2 KARS1 TAB2 VTA1 UBP1 CDH2 RRN3 MAP3K7 LIN9 ODR4 ZFC3H1 POLE2 MRE11 THEMIS2 CCT2 KIAA1549 CHORDC1 ARHGAP11A LUC7L MTO1 NUP98 EFTUD2 DNM2 ATP2B1 DDX56 ARID4A CSDE1 SARS2 DALRD3 DNMT3A ACADSB CABIN1 POLR1B UBR5 CATSPER2 NSUN2 CTC1 ADGRE5 PEPD CASKIN2 BARD1 P3H2 TADA2B ALDH1A2 SRPK2 ATP1A3 USP13 DNAAF2 PBX1 MSH6 HIRA MAP7 ZNF618 NARS1 BACC1 PCDHAC2 PCMT1 NRDC AKR1B15 ABCB6 HDGF USP47 AMBRA1 ACAT1 NR2C1 CREB5 ETFB XRN1 AGAP3 OXR1 INTS4 USP5 AP1G1 DNAJB6 ASCC2 BRD3 PTPRF PDLIM7 TSEN15 HNRNPU CRMP1 LRBA RAB5C KIF17 TBC1D9B USP38 IL17RA MYLK RBM8A ZMYND8 TNPO1 EIF4A1 SH2D4A TOR1AIP1 DECR2 BRD8 RPRD2 KLC4 EPB41L2 ABCC8 WDR7 EIF4E HADHB MKRN2 COPB2 COMT TRMT13 KLC2 RANBP1 AIFM3 RAB5A NT5C3A PSMA8 SUCLG2 ABL2 AGAP1 POMT2 C2CD5 DNMT3B ELP2 SNF8 BCR TMPO SEC23A MYO18A PLEC ACTN4 TATDN3 PLOD1 CAMK2B TMEM126A WASHC2A LMO7 GNB5 ERBB2 CDK2AP1 PDIA6 EIF2AK4 RAVER2 TCERG1 LSM14A IQSEC1 DENND2A ZC3H13 C4A CRTC3 SYNCRIP CLTA CHD4 TNPO3 PDE4DIP FLNC MRPS35 NDUFS1 LARP1 PDLIM5 LASP1 CLK1 PUS1 RBM10 PAIP1 CTH ATIC TBC1D2 DIAPH3 FANCD2 CPS1 PSMD9 NOMO2 FDXR TNRC6B FUBP1 G3BP2 RAD23B PPP6R3 NEDD4L AIFM1 AKAP9 KIF20A GATAD2A TAF15 POGZ BORA TP53BP2 PFKFB1 MTA3 PPIA TMEM143 EPHB1 DIS3 RICTOR RFC3 ALDH7A1 ZFAND6 LDB1 HIGD1A DNMT1 DDX21 DHX35 SIRT5 USO1 PSMC3IP CEP85 ANGEL2 SAMHD1 SYNJ2 RPL18 XPO6 PGM1 GSPT1 SMPDL3A BSG WDR59 MECP2 GCDH EPB41L3 ZNF805 PKP2 STAG1 RYR3 DHX30 COQ6 PGRMC1 CAP1 PSMD13 SDHA ALDOA MTMR14 ZC3HC1 CACYBP SREK1 MGA SBF1 EFL1 REXO5 EPHB4 PPIE MYBBP1A SYNE2 MIA2 MAZ CCT7 MTCL1 SAFB2 ZNF106 PUF60 LIMS1 MEN1 WDHD1 ABCF1 NCAPH KDM2A HIBCH G3BP1 GDI2 OSBPL6 ADAR ARID1A GRHPR SLF2 PCNT ABCF3 RGS7 ZEB1 PRKDC ZNF302 LTA4H COQ7 SYNC ALDH5A1 LCORL NSD1 TOLLIP POLK DFFA ASPH MAPK12 UNC45A ITGA7 RCC1 CTNND1 MAT2B ATXN2L ATP2B3 GTF3C1 SRRT PPP2R5D STX16 CORO7 OGDH ALDH6A1 CCDC28B DISC1 INTS11 ZNF333 CBR1 SQSTM1 KRR1 KIAA0930 PPP6R2 HACE1 PRRC2C SLC25A46 ILF3 ANK3 RAB11FIP1 TFG RBFOX2 VCL DDX42 CTTN ACADM TPI1 GNL3 ELP4 INCENP CSPP1 SART3 MTRR SMTN IVD GPATCH2 NOLC1 STIP1 SEPTIN10 ZFP37 EVL ATG3 PASK DNAJA3 PIN4 CASP9 MAX SAFB ACTN1 PGK1 STX5 TLE3 INTS9 CRYZ GAPDH FDPS TUBA3C PRMT5 APTX CDC27 PKIB ARHGEF26 TARS1 ENO2 TPM1 ALCAM SRSF11 YAP1 MED1 TIMELESS NDUFS7 EIF2B3 TRAP1 ZNF438 SUN2 DUS3L NHERF2 NAP1L4 NDUFB11 CHTF18 ATAD3A LARP4 TIAM1 PFKM ATXN3 PPP1CA UBAP2L IPO11 DNM3 ELOVL5 COASY CANX STRIP1 AURKB VPS13B NRP1 CEP76 ESYT1 ANKRD17 ALKBH4 UBA3 PYGM PDIA5 NUP35 NEBL JMJD1C ACTL6A MON1B FECH ACAD10 CCNL1 JPT2 TKT CSPG5 DGLUCY PRKD2 PTBP3 EXOC1 RIOX2 SEL1L MRRF ESRRB POLR3E ATXN10 RAD54B DAAM2 ROBO2 CAMKK1 MARS1 EIF2S3B LETMD1 BIN1 FAT3 FASTKD4 SMARCA4 CSGALNACT1 USP42 PSMC1 UBE3B TCAF1 RTN4 RPS3 AFG2B TANC2 RPAIN NCAM1 LIMA1 ZNF281 BICD2 NFIX SRP68 HNRNPL ADK NOL11 MMS19 DNAJC2 KIF2C PSMD1 GALNT16 BTF3 CTNNA1 TJP1 TLK2 RIF1 CCAR1 CUL4B CTU2 ZNF646 ATP11C TXN BRD4 EXOSC3 DIS3L2 FLNB MBOAT7 IFT74 CARM1 PDCD6IP MRPS5 MCFD2 CDC50A NELFE ARHGDIA TSEN54 OGDHL CDK12 PYGL TSFM AGPAT2 PITRM1 EXOSC10 RRBP1 NDUFC2 MYZAP TIAL1 TPD52L1 PLCG1 PCBP3 MPRIP TRRAP FYN SMC4 REL GOLGB1 NSD2 GANAB EIF4G1 NSUN5 ZBTB21 PABPC1L LARS1 HNRNPK VWA8 STRAP L3MBTL3 TCF20 B3GAT3 CNTN1 STX2 EXPH5 DHX36 MDH1 CENPC KIF23 COPA TRA2B LAP3 PNPO TBC1D22A RRP12 RABEP1 RPGR PKLR HBS1L RADX ARHGAP24 PYCR1 MTA1 COP1 MPDZ PHPT1 ALDH9A1 AKAP12 DEF8 PDHB GOT2 BRCA1 CCDC77 SHC1 SEC13 GET4 POLR1G BLTP3B KMT2D ANKRD28 SH2B1

Column: mmc4.xlsx-HEK_DiseaseAnnotation-Unnamed_14
Genes (938): GAPDH ZNF281 IQSEC1 PSMC3IP HSPA8 DENND2A PLIN3 SRRT YTHDF2 MYO18A STAG1 IQGAP2 HSD17B10 RTN4 PBRM1 PPP2R5D BAZ1A PUS1 HDGF NDUFB11 TAOK2 MYLK BRD3 PTMA DAZAP1 PPP1CA ZNF276 PYCR1 ARHGAP24 MDH1 GPATCH2 TNIP1 VDAC3 BSG ETFA ERC1 KDM2A MTUS1 HIGD1A LDHD KIF22 PLOD2 PCCB HYCC1 EXO1 POLR1G OXR1 DNM3 CREBBP TXNDC11 NFIA SEPTIN9 MAP3K7 MMS19 EWSR1 NUP155 CARM1 TMEM126A TRA2B SMPDL3A STX2 UBE3B FUBP1 AKR1B15 MRPL39 PKN1 AGAP1 EPB41L2 GNB5 INTS7 DCTN4 SIRT5 OGDHL VCL EPS15 PDCD2 RBPMS NSUN2 DALRD3 PDCD6IP MTMR2 SUN2 FAM76B GTPBP3 PFKM APLP2 PRKCSH ACTN4 USP5 TSFM PSMD9 RABEP1 PSMA7 NSUN5 ACAA1 HNRNPA1 C4A ABCB6 PITRM1 CSPG5 CDC27 RBFOX2 DAXX MTRR ILF3 NSD2 DNAAF2 SNRNP70 SMTN NDUFS1 ACTN1 ADK USO1 EEF1D PRPF4 RAVER2 TRMT11 ELP2 BIN1 DBI UTP15 ATP13A1 TLE3 HSP90AA1 ALKBH4 PNPO SH2B1 CPS1 LARS1 ATP2C1 BCOR LAP3 YAP1 KIAA2013 PHPT1 CCDC77 TSEN54 RPL13 ACADM NUP98 USP6NL ABL2 SORBS1 PFKFB1 AAK1 NUP50 NEB SGO1 RPTOR BCL11A BAIAP2 FLNC SBF1 BRD7 TATDN3 SDHA ADD3 ACBD5 CTH ZNF618 RAB11FIP1 ALDOA ZC3H13 SEL1L COPA PSMD12 NUSAP1 ELP4 ANKRD44 BCR HNRNPK RIF1 ZNF587 DNAJB1 TXNDC5 SART3 EXPH5 PSAT1 TIAM1 NRDC GANAB MED1 RRP12 BAG6 PKLR RPRD2 SMARCAD1 DST ZFHX4 ACOT7 NIPBL CASP7 ESRRB SGSM2 MARK3 SCAF8 GOPC CTNNA1 DIABLO GATD3 EXOSC10 SIMC1 FAM193A ATAD3A ARAP1 IL17RA INTS4 ANKFY1 UBE2G2 ANKRD28 CDK5 POLR3E DSC3 ALB SLC25A19 APTX CNTN1 TBC1D2 RAB5C MTMR14 MAZ CEP85 TSC2 CTU2 PCMT1 IVD LIMA1 SAFB SAMHD1 ATP11C EPHX2 FLNA L3MBTL3 ME2 ABI1 KIZ GIGYF2 ARHGAP11A DCTN1 KARS1 COASY PUF60 SPECC1L KDM2B ALCAM AMOT ZNF646 MCFD2 ANGPTL4 PEX10 PASK STAG2 NSD1 RAPGEF6 EXOSC3 NDUFC2 ASMTL GTF3C1 TCAF1 GMPS GNL3 TBC1D4 DDX21 TPD52 TOP2B TXNRD1 IQCC KIF2A ZNHIT6 ATP5F1A CORO7 CAMK2B AKAP9 GLE1 EFTUD2 LONRF2 EIF3L RPN2 DECR2 RFC3 TFG SEPTIN7 USP13 ENAH STX5 EPB41L3 MTA1 ERGIC1 TBL1X RADX PDLIM5 TRRAP AURKB RNF7 CPEB2 EPHB1 SERBP1 CD99L2 RRBP1 PRKDC TJP1 SMN2 HSDL1 ANGEL2 ANXA2 DMAC1 HDAC2 BACC1 SCFD2 TEX10 EIF4A1 RPL18 CHORDC1 ZBTB7B CEP131 SLC25A10 LMO7 PDXDC1 ZMYND8 MEN1 CRYZ DNMT1 LCORL PYGM USP42 RAD54B WDR1 BLTP3B C2CD5 AGPAT2 RIOX2 PPP4R3A RBP1 LUC7L KIAA0930 PGK1 MCM7 GRHPR NUP210L CNST NFIX TPM1 JMJD1C CLASP2 TP53 STK3 CCT2 HIRA PSMA8 CYB5A BORA MPST NDUFB1 KIF20A TBC1D9B WASHC2A PSMD2 NPM1 SNF8 RYR3 LDB1 NOP14 PPP6R2 DDX4 PPP6R3 CCT8 RPAIN BARD1 ATG7 SIN3B LIMS1 TAF15 SCAMP3 TMF1 MAPK12 YBX3 MGA ARHGEF26 CIZ1 CTC1 ARHGAP27 ENO2 COBLL1 DUS3L MSH2 MIA2 EIF2A KTN1 BRD4 NELFE RUFY1 PPIE VAT1 INTS9 NR2C1 SEC23A SCAF11 CENPC LARP1 AKAP12 EIF2B3 ADSL SYNC NRP1 ZNF805 PPFIA3 KIAA1549 RB1CC1 MAX PIN4 SLF2 THEMIS2 ECHDC1 TBC1D5 FDPS STRN3 CBR1 NT5C3A DHPS CHTF18 KRR1 CNOT9 EIF2S3B FUS PAIP1 GART NGLY1 FDXR CCT3 NSFL1C LIG1 MRTFB FCHO2 TLK1 ELOC EARS2 NUMA1 RPS3 MTCL1 DNMT3A NID1 NFYA FAT3 UBA3 CCT7 AIFM1 RICTOR ALDH1A2 AGAP3 FANCD2 BRD8 MLLT10 SORBS3 FASTKD4 TRIM4 LASP1 MYL6 CABIN1 EIF2AK4 TMPO DAAM2 AKAP8L VAPA NHERF2 SNX2 TNFRSF10B CUX1 ZFAND6 ANKHD1 ALDH18A1 AMBRA1 AIFM3 DIDO1 PYGL SSU72 MSH6 SYNJ2 COQ7 RCC1 DNAJA3 TCERG1 RAB5A CREM ALDH6A1 VWA8 CREB5 MECP2 PCBP3 ARMC6 ATP1A3 DNAJC2 KIF23 FHL1 PYCR3 PPIA WWC1 PLEKHG5 ARID1A TOLLIP ZNF302 CSDE1 SPTBN1 PXN NEDD4L STRIP2 TSC1 GCFC2 PLEC DPYSL2 RAD23B CDH2 DTNA CLTC SCRN2 DGLUCY COPB2 CLPTM1 TIMELESS GDI2 DHX36 NCAM1 OGDH CDC50A MAN2C1 ITGA7 VDAC2 PBX1 WDR59 SQSTM1 BPNT1 RBM26 TUBGCP2 CKAP5 PSMA5 G3BP2 SLC25A46 MUTYH OSBPL1A DDX56 CRTC3 DHX35 CCT6A PCDHAC2 RUFY2 HSPH1 SPTAN1 MKRN2 NARS1 HNRNPL DBNL MAP7 CDK2AP1 SUMO3 KLHL32 GET4 SNRPD3 TARS1 ARFGAP1 CDKN2A ACLY TMEM143 CAP1 ZNF333 TBC1D22A TRIM28 NAP1L4 RSF1 FECH SCRIB TANC2 CCT4 PDIA5 GSPT1 UBA6 SLC4A7 CAPG MCCC2 POMT2 CFAP36 SHC1 CASP9 AP1AR DECR1 PAAF1 PAX3 PGRMC1 MRPS5 TUBA8 ACTG2 PIP4K2C SPTBN2 RIOK2 ATXN10 DHRS4 EFL1 VTA1 PSMC1 CLIP2 PHYH IRF2BP2 CACYBP HNRNPR MED30 HIBCH PAPOLA PTGES3 MED24 EIF4E MRE11 TPD52L1 ADAR CSPP1 ANXA6 TNIK DEF8 DNM2 EMSY MTA3 PSMD1 MYZAP ARID4A IMMT POLE2 EIF3K LIN9 UNC45A DFFA ATP2B1 SLC27A2 TLK2 NAT10 SYNCRIP DHX30 CNDP2 TCF20 REXO5 FYN MAP7D1 TUBB3 SEC13 LRRFIP1 INTS11 ODR4 GOLGB1 MBOAT7 HSDL2 STX16 LETMD1 FLNB MKI67 MADD DISC1 JPT2 RPS6KA6 TOR1AIP1 CLTCL1 GGCX IRAK4 HNRNPM ZBTB10 DIAPH3 POM121C BROX KIF2C HACE1 MDGA2 ATXN2L NCOR1 DNAJB6 CHD4 CDK12 SF1 SH2D4A PABPC1L BICD2 ASPH TXN PARP2 TKT TIAL1 COP1 PFDN5 PCNT SYNE2 ACAD10 BTF3 PDHB ABCF3 ANK3 ATP6V0A1 CASKIN2 ATP5MJ ZFC3H1 P3H2 TJP2 TSEN15 DACH1 TUBA1A IFT74 PKP2 ATP2B3 RNMT HNRNPA2B1 ATXN3 CACNA2D2 ABCF1 LMNA XRN1 WARS1 COQ6 XPO6 STMN1 KLC2 PCBP2 ECSIT SRPK2 GOLGA4 ZNF438 PTBP3 CRMP1 IRAK1 DIS3L2 LSM14A CCDC28B TNRC6B HNRNPU LTA4H GATAD2A ATIC TADA2B DYNC1I2 NCAPH RRN3 ZNF711 ALDH9A1 PRKD2 ARID3B DDAH1 NDUFS7 TUBA4A RBBP6 REL CBR4 EPB41 MBNL2 CUL4B RIPOR1 RBM10 CLTA EML4 SLC3A2 CTTN ZBTB21 NUP35 PLCG1 CHCHD5 MON1B ATG3 SLC12A2 RAF1 PRMT5 KIF18B EPHB4 MDH2 EVL RDX TAB2 ARHGDIA NEBL UGDH EIF4G1 WDR7 ACTL6A USP47 MPRIP KLC4 TPI1 RBM8A MAVS PDLIM7 DDX42 IPO5 LSS SMC4 PDE4DIP CAMSAP3 RANBP1 UACA CKAP2 GOT2 SOX6 FHOD3 SRSF11 TTC17 PDIA6 WDHD1 MPDZ ZFP37 CEP170 OSBPL6 KIF17 ERBB2 GRN RGS7 PRRC2B ADGRE5 MYBBP1A PCK2 PGM1 ATP5MF U2AF1L4 PES1 ARPC5 GBA2 STRAP SRP68 MARS1 TP53BP1 NUP153 ABCC8 SLIT2 CCT5 GGA1 UBP1 BCAR3 ETFB CCNL1 PLXNA4 LARP4 COMT LCLAT1 NOLC1 TUBA3C ANKRD17 H2BC18 ALDH5A1 MRRF DVL3 NUP214 GINS3 CTNND1 USP7 TCOF1 WRNIP1 PSMD13 VPS13B ARHGAP5 COQ8A HADHB SARS2 HNRNPA3 ESYT1 ACAT1 SAFB2 EHMT1 CATSPER2 ROBO2 C11orf68 SMARCA4 ELOVL5 EXOC1 TRMT13 ATP6V1F SENP6 ZC3HC1 POGZ ZYX STIP1 USP38 PEPD INCENP PAF1 YWHAE ASCC2 BRCA1 PDXK CCAR1 G3BP1 SEC31A OPA1 SUCLG2 TRMT1 CANX IPO11 POLR1B CEP63 HBS1L BCL7B MROH1 FANCA STAT3 EVI5 ACADSB GALNT16 NFATC4 CLK1 RPGR LRBA PTPRF DOCK7 SCAF4 HDHD5 GLG1 CSGALNACT1 PKIB THRB MTO1 MRPS35 SREK1 PRRC2C MAT2B TRAP1 PRKAR2A ZNF106 RASSF1 DIS3 STRIP1 PPFIBP1 OTUD4 AFG2B UBR5 CAMKK1 TNPO1 ZGPAT POLK NOL11 SEPTIN10 AP1G1 UBAP2L B3GAT3 KMT2D GOLGA3 TP53BP2 ZEB1 CEP76 PTPN11 RPA2 DNMT3B
